Gene lists read by software from the paper's tables and supplementary files (Rummagene). Names were converted to human gene symbols, whatever the organism studied; row order is not kept.

Genes (18): AHCTF1 ARID3B BACH1 BCL2L11 BSDC1 C8orf58 CCNJ E2F5 FIGN GATM LRIG3 MAP4K3 MDM4 NME6 PGRMC1 PLEKHB2 PNISR SLC10A7
Column: 10616_2024_Article_675.nxml-Table_2-Group_1

Genes (19): ACSL4 BCL2L11 CAPRIN2 CPEB1 DYNC1LI2 E2F5 ENPP5 FRS2 FZD3 JARID2 NABP1 PPP1R15B RAP2C RPS6KA5 TBL1XR1 UEVLD XRN1 ZBTB18 ZFYVE9
Column: 10616_2024_Article_675.nxml-Table_2-Group_2

Genes (19): ARID4A BCL2L11 BZW1 DCAF6 DOCK9 EBF1 GATA6 KLF4 LRCH1 NDFIP2 NR4A3 RABEP1 RBMS3 RPS6KA5 RSBN1 SEMA6A SHANK2 SLC17A6 ZEB2
Column: 10616_2024_Article_675.nxml-Table_2-Group_3

Genes (19): ARID3B ARMC1 BACH1 BCL2L11 CCNJ CPEB1 CPEB3 DICER1 FBXW7 HIPK3 KLF4 KRAS LRIG3 MAP4K3 PHTF2 PLEKHA1 PTPRD RGL1 YOD1
Column: 10616_2024_Article_675.nxml-Table_2-Group_4

Paper: PMC11631832
